Paper: PMC9828750
Gene lists read by software from the paper's tables and supplementary files (Rummagene). Names were converted to human gene symbols, whatever the organism studied; row order is not kept.

Column: KVIR_14_2158663.nxml--Predicted_up-regulations
Caption: highly increased, while that of Nqo1, Arnt and Tiparp was modestly but significantly increased (**Table 4**)  Differentially expressed genes included in the IPA upstream regulator analysis that may be activated by the AHR pathwayGene nameALDH3A1*ATOH8BTG2Casp8CCNG2CDH7COL27A1CYP2S1EBF1FASGHITMHECTD2JAG1Mt1NTM2NNMTTNFAIP8L1VEGFAVEGFC
Genes (42): PDE4B, SOD2, SOCS3, ALDOA, SDC1, ITGA5, UGCG, CCL2, SLAMF8, CXCL2, SPTLC2, KDSR, CCL5, IL1R2, SERPINE1, PTX3, ACTN1, SERPINB2, CD274, CCL20, ADM, SLC2A1, EGLN3, IL1R1, INSIG2, ARG2, UGT1A6, CYP2C8, NFE2L2, CYP1A1, EDN1, NQO1, AHRR, ACKR3, CXCL10, HK2, MYC, CYP1B1, IRF1, FMO3, AREG, CD3D

Column: KVIR_14_2158663.nxml--Inconsistent_findings
Genes (5): HEY2, CDKN2C, ADAMTS5, TGFB2, ADAM19

Column: KVIR_14_2158663.nxml--Unnamed_4
Genes (24): GADD45A, FN1, PLK1, CERS4, VIM, GAS1, FOSL1, STEAP2, HSPA5, PLAT, CDH1, JUNB, TNF, HIF1A, SOX2, LBP, CDKN1A, C1QB, CEBPA, FBN2, CDC25C, E2F1, JUN, HES1

Column: KVIR_14_2158663.nxml--Unnamed_6
Genes (15): ATOH8, GHITM, COL27A1, HECTD2, VEGFA, NNMT, FAS, CDH7, CYP2S1, EBF1, TIPE1, BTG2, CCNG2, VEGFC, JAG1
